Source: Rummagene, which extracts columns of genes from supplementary tables. Genes are given as human symbols even where the study used another organism, and not in the table's order.

Genes (10): BBC3 CDKN1A G6PD GCLC GSTP1 IDH1 ME1 PRDX1 TXN TXNRD1
Column: CAM4-5-2544-s002.xlsx-ABITaqman-Gene_Name
Caption: Table S1. Sequences of oligos and fluorescent probes used in this study  Click here for additional data file

Paper: PMC5055185
